Source: Rummagene, which extracts columns of genes from supplementary tables. Genes are given as human symbols even where the study used another organism, and not in the table's order.

Genes (5): AGAP3, DUSP19, NTN4, RNF130, STAB1
Column: v1.xml-Table_7-PCG

Paper: PMC13611952
